Source: Rummagene, which extracts columns of genes from supplementary tables. Genes are given as human symbols even where the study used another organism, and not in the table's order.

Genes (1340): POPDC1 ZNF362 TXNL4B MOV10 ACACB VMA22 METRNL SUSD5 SNX30 TMEM234 MYLIP MUC4 HSD11B2 RNF121 STC2 TXNDC11 IQSEC2 LEFTY2 MYOF PKDCC ABCC10 TOM1L2 NTNG1 TRPA1 SLC7A14 CYP26A1 CACNB1 ME1 KIAA0513 COL8A1 NEURL1B ARRDC4 FOXI2 ACTA1 REV3L KCNF1 ZNF75D EPHA2 THAP9 CDHR1 LCAT TNS2 ANKS3 PHLDA1 SLC43A1 CDC42EP1 TTC29 DDR2 EML5 ST8SIA2 P3H2 NSUN7 JCAD TRIB3 BCL2 ADAMTS5 AP3M2 GLCE DUSP4 NPPB MX1 MDFI PLGLB2 RGS2 HTR7 MRGPRF SLC24A2 DYNC1H1 AKIP1 SNX25 DUSP8 DRC4 TLR4 SULF2 PLXNA2 EXPH5 DDIT4 NRK NUDT13 EMP2 SULT4A1 LINGO1 DOCK2 CELSR1 WWTR1 NQO2 MLXIPL KIF26A FAM13B UCK1 IL11RA QRICH2 PCDHAC1 SARDH CCDC80 ZNF343 NACAD LPIN1 GJA4 NFIB BEST1 ITGB8 COL2A1 ABCA1 SCARF2 RIPOR2 IRX2 MBOAT1 STK16 TRPC1 SMOX SLC43A2 SHISAL1 SOX15 RASGRF2 STK40 GARIN1B GOLGA6D CHGA LAMB3 MAGEL2 MTCL3 ALCAM ARID5A PDCD1 ADAMTS8 SPON1 EFHC2 ONECUT2 POLR3C RABEP2 DDX51 CTSK ZSWIM3 ICA1L PMS2 TRAF3IP2 C2CD3 POFUT2 PLK2 PNMA2 FNDC8 GPR160 CLMB CORO1A OVOL1 CSPG4 SH3YL1 TTC9 TRIM22 MTCL1 CHRNA9 CDH2 PALLD CSDC2 PARVA TMEM266 KLF7 COL11A1 NIPA1 NR4A1 ITM2A TMEM63C MLPH C8orf33 GTF2H1 TMEM182 PDLIM2 ZFP41 PLCB2 SEPSECS SIPA1L2 SYS1 ODR4 VAX1 EPDR1 CD79B FGFR3 KRABD2 DMPK AFAP1 CRABP1 CAVIN1 FGD5 TBC1D8 PHF19 GREB1L INPP5D RASSF1 NDN PLEKHG3 TOGARAM1 OSBPL6 TPCN2 DCLRE1C VAV1 CDH6 CCDC30 GPR108 CDC42EP2 ULK4 ARRDC3 PPP3CA SLITRK6 ULK2 IL17C CD44 CADM2 CSRNP1 ALKAL2 SLC22A3 SCN1A SMIM10L2A ADAMTS3 UPF1 GJB2 IL23A ALPP PPARA DUSP3 TMC8 CCDC177 DACT1 WLS CDC42BPG BMP2 RASD2 POPDC2 PRTG ATG4B AXL GAD2 TMPRSS13 STON1 HLA-E MLKL SLC36A1 TMEM79 FAM110D MYOCD PEA15 CAVIN3 EMP3 WDR83 LDAF1 WNK4 FBN1 B3GALT5 DNM3 DYSF DENND3 PRNP VGLL3 DUSP5 FRMD4A HRC PLCB3 RSBN1L MPPED2 ADAMTS17 PHF21B SLC35D1 ARHGEF15 MFAP3L SNAP25 HECW1 PTPN4 LRRC56 WASHC1 FAM167A TNFRSF1B CADM4 RAB40AL WTIP MAP1B LIMS2 PARM1 SERPINF1 P4HTM RBBP9 CDKN1C IL20RB SLC2A11 THNSL2 CPT1A PTPN21 AJUBA NBEAL1 MAGI2 GDF11 MMRN2 PDGFB FAM131B ENG SVEP1 TMTC1 CLBA1 NRROS POLQ MACF1 TLL1 ANKRD33B MAP2K6 SLC29A2 RFTN1 SPRN APLN KIAA1217 TMEM101 IQGAP2 MED10 SETD4 NAT9 TMT1A SLITRK5 NRP2 KCNG1 PAPPA CLDN15 SEMA6D NFE2 LETMD1 SYNM PCBD2 OBSCN FOXB1 HUNK BAG1 PDLIM3 ALKBH3 KCNK10 SLC36A4 CHAC1 UTRN ABCB4 DLX5 TMEM88 TRMU APOB USP53 WDR73 SP140 ABTB3 MIB2 RAD51D PLAAT5 TMBIM1 ADGRG5 ABCG1 EVC TMC1 FHOD3 SCUBE1 ARRDC2 SOX21 B4GALNT3 FAM124A CCDC150 PHACTR2 RAB6B CAPN13 PADI2 MAPK12 F2RL2 SLC1A4 SFXN3 STK17A ICAM1 CH25H ADM5 MED12L VDR ARL4C NLE1 ZNF267 SLC68A1 NAPB ZNF154 FBXL13 LGALS3 COL9A3 POU3F1 FOXL2 CDH13 SMAD7 LRRC37B TMT1B PDGFRA IL2RB AHNAK GAB2 ZNF160 ADAMTSL4 BTBD17 PLEKHA7 GABARAPL1 CAMK2G GPT2 KLHL2 KCNT2 NBPF12 SPOCK2 LRRN2 CERS1 MEIS3 BBC3 MAPKBP1 DACH1 CCN1 DUSP12 HESX1 TRAIP CAV2 ACER3 EMILIN2 VPS13C DMXL1 TENM1 TANGO2 APELA TMEM260 AP5Z1 DRAM1 PACSIN1 MKX CELF5 PARP6 PPP1R1B ENTREP2 C1R NRG1 GXYLT1 ZNF418 DPPA3 ALPG ZNF251 LEFTY1 NEURL2 SLC26A2 SIT1 SLC16A5 GALNT13 SERGEF HPS1 MXD1 SPINK5 FEZF1 LAMA5 DLC1 GUCY1A2 TLE2 CSNK1G1 RWDD2B IGFBP5 ZFP57 PARD3B ACSS2 PTHLH SYP PRODH RPS6KA2 GOLGA6L10 GJD3 ABCA5 C1orf116 FKTN SESN2 NAXD SYT9 VGF PPARGC1B LAMP5 SEC14L5 U2AF1L4 NLRP10 ADAMTS9 ERCC6L2 LRRTM4 DPEP1 SCARF1 TRIM16 CMYA5 RNF157 PAQR8 PCDH11Y ITFG2 ETV1 SOCS3 NOD1 DYNAP CMKLR1 IQUB ZFAND2A SLC38A12 FDXR CAV1 PKP2 EDN1 MBNL2 PCLO TNFAIP1 VIM FOSL1 ATP1A3 FRMPD3 CDH24 SUPT20HL1 COX19 MYL7 CXorf38 ADCY8 CCDC141 SPN KIAA0319 ENTREP1 DNASE2 CTNS TAGLN TNFRSF12A WHAMM CAPS2 NEXN FAXC GOLGA6A PAG1 DCAF12L1 SPSB2 DAAM2 FLT1 MMP19 AMOTL2 SLC12A4 GPAM SLCO3A1 ZFHX4 PRKAB1 SLA CRLF1 DGKQ GLYCTK B4GALT6 SOX12 SPAG1 PLK3 STX1A TUBB4A RORA MORC4 AFF2 MYLK STX1B SPTB VEGFA ELN NBPF11 JPH4 ZNF577 HCN4 KIF27 CHST9 SCN4A UPP1 GADD45B KIFC3 HGSNAT FSD1L DNAJC25 PPP4R4 BNC1 SIAH2 GREM1 CHD9 VILL NUAK2 TAC1 PHC2 DDIT3 MNMIP1 ADAMTS1 NEK8 SLC6A9 RTL5 RIOK3 CYB561A3 LRRC4B AGPAT3 KIFC2 FNDC7 CNTNAP3 TAS2R20 EFNB2 CXCL14 ZNF44 PHLDB2 DHRS2 SRXN1 SOCS2 CREB3L4 CYB561 BCAR3 CACNG4 CAVIN4 PANX2 PHLDA3 BMP4 COL13A1 RYR2 VPS37B RBM24 DENND5B INKA1 BMAL2 MTMR10 KLF6 ZBTB7B MAFB CCN2 DOK3 CELSR3 NTS SPP1 ATP8B3 TMEM231 VLDLR MGST2 SPTBN2 CHRNB1 CEP89 CNIH4 UTF1 GSDMD GRAP FBN2 RCAN1 LPXN RAPH1 BDNF TEAD3 NPTX1 SEZ6L EMILIN1 LPL C8orf58 ASTN1 NEFL ARSG LPP FYRD1 ZNF875 GLB1L3 PDE4D RAC2 SHISA2 CD248 CEP120 PLBD1 TNFRSF10A GLT1D1 PLCL2 SLC1A1 DLEC1 FBXO44 LFNG KITLG MCTP1 GOLGA6B DCX ADRA2B AKNA GDPD5 TTC39A LTO1 PRSS16 IL18BP LHFPL6 CHODL SERAC1 JPH2 NHSL1 CDC42BPA CCNB1IP1 PRSS23 TTLL7 MSX2 PHTF1 FNDC4 FZD4 BTBD9 JDP2 ARMC7 ERVH48-1 ACTG2 KLHDC7A PXK GOLT1A CTNNA3 HTR3A DOCK3 CNIH3 HPDL ADM2 CFAP44 DNER PRPH2 SCMH1 SULF1 FGF19 ITGA3 BIK NBPF20 MAN2A2 NEDD4 FBXL2 SUSD4 AP5S1 CPZ PKD1 DOHH CA13 ZNF493 C3orf52 SGMS2 NRIP3 ALPK2 DUT ERC2 NEBL HEG1 ACHE ZBTB3 SLC25A53 GFAP ZFP36L2 BRSK2 FAM149A IGDCC3 RUNX2 NAV3 PKLR SPRY3 HMCN1 SP4 ATP1A2 ERCC8 ISLR SYT6 SFXN5 PDE10A CREB5 ARFRP1 HSPB8 TRIM6 VTI1A TRAM2 TANC1 USP25 DOK1 SLC34A2 REEP4 TM4SF18 SEMA3C CNTNAP1 IRF2BPL SMIM24 ST8SIA3 SIRPA CNR1 TRMT61A FUT9 BCL11B MYCL OVCH2 CACNG7 MCAM REM2 MAPK10 LONRF2 ICOSLG LZTR1 FOXO4 CEND1 ESPNL POMZP3 LMNA IL1A NBPF3 PRMT2IP IL6R ZNF391 PTGES AKAP7 IFIT3 TWIST1 FOXP1 FMNL3 MOCOS C2CD2L STXBP5 C3orf62 HPCAL1 PDGFRB TXNIP FOXJ1 CORO2A DPYSL5 GRIA4 TSLP CLDN4 NRARP TRPM7 CYGB TSLIG3C PAMR1 TNFRSF19 CSRP1 MAP3K14 MAB21L4 KLHL14 SLC7A6OS PCDH11X CER1 ZCCHC3 FOXA2 MROH1 VAPB HSCB CD99L2 SHISA9 HRK CCDC18 FAM171A2 DNAH5 SCUBE3 MGAT3 SLC35F6 SERPINB8 STXBP5L DBF4B MAFA HUS1 SSH3 POU2F2 FAM110C NFKBIB ADAMTS4 PHLDA2 RAB31 INHBA SORCS1 KLF11 LMO3 HMX2 SLC7A6 PODXL2 AXIN2 PRUNE2 TMEM18 SLC35D2 ACTC1 ANXA1 KCNE3 CAMK2D ANKDD1A G0S2 BLTP3A DLK1 RGS9 UNC5C AHI1 ZNF654 NECAB3 TOLLIP MAP1A SLC38A7 NIBAN1 RIPK1 TBL2 LATS2 GDF3 NOVA1 ANK1 SLC46A3 SERTAD4 CHST4 ICAM3 CFAP69 GADD45G PPP1R16B MIGA2 JAK2 ONECUT1 PRKG1 ANKRD26 VGLL2 HACE1 THRB KCNMB3 GOLGA6L9 ULBP1 TOX2 FOXD1 SLC19A3 TSC22D3 TMEM198 FGF11 GPA33 PPCDC LGALS12 HSPA12B FGF2 MZF1 PID1 HCN1 NRP1 ADGRA2 GCNT4 SHB TRMT10B ADCY9 COL12A1 FAS NT5C2 LCK NDRG1 MYO7A GAS7 WIPF1 CEP162 MEDAG RNF144B FLNC FST TMEM265 DNAAF9 PTP4A3 ANKMY1 PDE8A RELT SLC66A1 EPB41L4A CACNA1B MUS81 DTNA TMPRSS2 SRGAP3 SMG9 HDAC11 SIDT2 NLGN3 TESC TMEM132B HES4 TBC1D9 PRKAA2 NPY2R BRF2 SERPINB9 ZNF775 ZBED3 TRPC6 ITPKC NFE2L3 PNPLA3 LGI1 SUSD2 RHBDD3 SH2D3A ACAP3 ZNF521 C3orf70 TMEM268 RIMS2 KLF5 UPF3B NFAT5 RFNG NCAM1 ODAD4 GATA3 MSRB3 GAS6 SETD7 DOCK5 ATP2A3 RGS3 SCG2 DUSP10 CMTM3 ID4 THEM6 ODF2L MMP24 STAC EEA1 FUT1 CUEDC1 TRIM39 THBS1 BMF ELOVL7 ADAP1 FSIP2 MAP3K10 HAPLN1 MYORG PDE4B NOL3 THSD4 RASA3 PDP1 CES2 LCP1 ZNF185 FAM219A TBC1D22A FILIP1 CLCN4 GABRA3 HS3ST3A1 CDKN1A ZSCAN32 GFRA1 SAMD4A CNTN1 PLCB4 PAPPA2 TXNRD2 KLHL13 ADAMTSL1 IGHMBP2 GRHL3 RP9 CRYBG2 ZNF26 LIMCH1 HS1BP3 PRKAG2 NCOA7 CRIP2 IKBKE TFAP2C IRF9 KIF13B STARD9 ELMOD3 CDKN2AIP TTBK2 MAP3K5 SERPINE1 MYO1F MAOB PPP1R3B BACH2 ZBTB38 EGF GDF15 CDK6 P2RY1 PCDHA12 ZNF621 UNC79 OSMR GALR1 SYTL2 HEY1 DEPDC7 USP40 ISL2 SYT13 AADACL3 PDK3 HMGN5 MACC1 PCDHB16 PCNT GPRIN3 SACK1H DDAH1 C10orf105 MTG2 MVK SCN3B CTH FAXDC2 BHLHE40 ANO1 BRINP1 TMEM167B JUN PTGR2 WNT3 DTX4 TMEM242 SLC7A11 BEND6 KCTD7 TCTA TIAM2 TYW5 NECAB1 LMCD1 CCDC142 NMT2 LRP2 PRR3 DXO ZNF101 AFP DPPA2 ATF3 DCUN1D2 ARAP2 ZNF792 PTPN14 TNRC18 PPM1H CLHC1 TNC ARHGAP10 TNK1 KIF21B PEX5L PRH2 ZNF473 SHC2 CRYBB1 FJX1 ITGAE RASSF2 PRKAB2 LAMP3 NATD1 CEP126 ARSJ ZEB1 PLAU MPP2 PLPPR4 CLCF1 RHOH GABBR2 GOLGA6C CDKN2B ATP1B2 FERMT1 IBA57 CXCR2 PRR5L FOXI3 HEYL CPLANE1 PPP1R15A P2RX4 KMT5A MIMS2 KBTBD7 SEMA3F NEDD9 MPHOSPH9 PFKFB4 INHBE CBARP SPATA18 TRIM9 TMEM35A RAB11FIP1 C6orf141 DNMBP EFNA5 CLIP1 ANXA3 RABGAP1L PCED1B TAOK3 LRRC55 RASGRP4 ZDHHC22 VEPH1 SNX24 GRIP2 SYTL5 TNXB NME6 CAPRIN2 ADPRHL1 SMG1 NCR3LG1 LRATD2 AIF1 SLC39A8 PTPRM ARHGAP4 NOXO1 ALDH1A1 HIVEP3 KRABD4 ALDH1L2 LAYN SELENBP1 NYNRIN GADD45A GOLGA6L4 LIX1 SH3GL3 CNTNAP3B C19orf25 TMEM169 MAFF IKBKB NGFR GLIPR1 RAB3A GAL3ST1 RHOD LRFN1 NBPF15 GUCY1B1 SCN8A RCAN2 ELL2 MAGEE1 AIRIM PDLIM7 RASGRP2 NEK6 ZNF383 EPHB2 ERMAP PMM1 NBPF1 LIPG PDE3A TMEM64 RBMS2 MGAT5B CFTR PDRG1 CHST3 DENND2A ZSCAN2 PCNX2 SOX14 LAMC2 CALCA ALDH1A3 PLEKHA2 SOX3 ARHGEF19 CNN1 GRID2 CCBE1 PCDHA11 ADM THBS2 MICAL2 NRXN2 PLG CTIF BACE2 NSUN4 NUPR1 RAB40A SLC2A12 ST3GAL1 ISYNA1 SPIB CHST8 EXOC3L1 UBE2QL1 IGFBP3 RBMS3 EDEM2 ZC3HAV1 FOXL2NB CRIM1 FOSL2 IQSEC3 PYGM CTDSP1 BGN MAML3 ZBTB21 SUPT20HL2 ATF5 LCTL SH2D3C CPEB2 RHOB ILDR2 TOP6BL RHBDD2 IFFO2 TRIM8 FAM86B1 OGDHL OPTN AGO4 CDA TUFT1 SASH1 PTPRN RAB3IP C9orf85 COBL FZD5 ABHD4 SLFN12 LRRC37A3 ZNF674 MMP9 ZNF550 ANKRD1 PPIE ENKD1 GLIPR2 SCFD2 GRM4 IRAK4 DTX1 CNMD COL17A1 RGS5 WHR1 STARD8 SLC4A3 CRB2 INSC FHIP2B INSM1 SORBS2 IER5L LDB2 SLFN11 DNAJB2 MAMDC4 ZP3 KLHDC8A AIFM2 SLC9B2 FBLN2
Column: mmc2.xlsx-Sheet1-GeneID
Caption: ∼90% depletion of UPF1 resulted in significant dysregulation of 1,497 genes (Figure 2A and **Table S1**)  Table S1. RNA-Seq Analysis: Steady-State Differential Expression in siUPF1-Treated Cells, Related to Figure 2

Genes (282): HEXIM2 ALKBH3 AP3M2 HERPUD2 TMEM18 CCDC12 ITFG2 SNAP25 PMEPA1 SLC29A2 CYB561 MVK FAM193A MICAL3 ZNF550 CLDN4 RGS3 PRNP SESN2 JMJD6 BEND6 RHBDD3 SSH3 ARID5A USP36 REEP4 HJURP TYW5 MAMDC4 SPAG1 NOL3 CXorf38 ZNF3 RNF24 GOLGA6L4 TMBIM1 C6orf141 SFXN5 THBS1 PLAU GMEB2 TOE1 NFKBIA TMEM138 ODR4 ASB6 SLC66A1 PRR5L CHD9 CLK1 BACE2 MCTP1 CDKN1C PARP6 THAP7 ZNF577 NRG1 IRAK4 PIGC GCC1 CPZ KCTD7 MBOAT1 VAPB NAB2 IP6K2 TRMU CELSR3 ADM SPATA2L CERS1 COX19 IGHMBP2 ZNF446 ATF3 NEK6 OSBPL6 SERGEF ATG4B VEGFA CES2 TSSC4 TRIM39 DCLRE1C MACO1 ZNF410 ZNF296 MUS81 CCDC88C GADD45A PDRG1 CAV1 THAP9 TOM1L2 ARC CCNB1IP1 IL6R DNAJB2 ITGAE NAT9 TMEM11 TXNL4B KANSL2 KIF13B DDIT3 ABCC10 PHACTR2 PNPLA3 MAFF RPP38 SURF6 TRMT61A CCDC18 UPF3B ID4 PHLDA3 MAPK7 EGF PALLD WHAMM ATXN7L2 RARA RABGAP1L ZNF391 PLCB4 UPP1 CLBA1 PLEKHG3 U2AF1L4 ZNF239 LAMA5 PDE4D RASGRF2 YDJC RELT LAMB3 GABARAPL1 TBL2 MCAT TMEM79 CTDSP1 LRRC37B SH3GL3 HROB ERCC8 PMM1 ZNF263 FAM117A NAXD SERTAD1 EDN1 PRDM11 RAB11FIP1 DUSP12 KLF6 HECW1 SRC ZFAND2A SULT4A1 GREB1L UBE2G1 TBC1D22A CAPRIN2 TNFRSF12A MPHOSPH9 RASSF1 NBPF1 SLC35E4 ACACB MRTFA CBX4 PPP1R15A ANKRD1 PIM3 AMOTL2 POMZP3 SLC5A10 DRC4 BAG1 HLA-E POFUT2 SERPINE1 DCUN1D2 CSF1 CHST3 KCTD2 AXIN1 AIRIM NT5C2 FOSL2 TXNRD2 JAG1 ZNF473 GADD45B CLHC1 RRP8 CDT1 PHC2 PTPRM HACE1 FYRD1 C11orf68 C6orf47 PRMT2IP FAM53B IER5L ESS2 DUSP2 HIVEP3 NOP2 SORBS2 RHOB ZBTB45 CLCF1 MTMR10 AGO4 MTHFSD CD99L2 PPP1R26 CDC42EP4 ZNF674 LETMD1 DDIT4 NSUN4 ZKSCAN5 TSC22D3 CEBPD RP9 HPS1 ZNF777 PPIE CHIC2 MZF1 DDX51 SOCS2 CSRP1 RAPH1 ZNF581 PRKAB1 NQO2 OBSCN DGCR8 LDLR ARRDC4 BANP NFKBIB PTHLH NME6 CSRNP1 TOLLIP DENND3 FRMD4A PPP3CC ENC1 GLI2 ADAMTS17 C9orf85 USP53 FSD1L TOP6BL TPCN2 CMTM3 SLC36A4 NLE1 TIMM29 C8orf58 ST3GAL1 SMG1 MUL1 ZNF875 NECAB3 JUN LTO1 BRSK2 LPIN1 PEA15 MAD1L1 IFFO2 DOK1 HAUS8 ZFP41 ZNF142
Column: mmc6.xlsx-Sheet1-GeneID
Caption: of these high-confidence NMD substrate genes were upregulated in UPF1-depleted hESCs (Figure S2A and **Table S5**)  Table S5. Overlap of siUPF1-Upregulated and siUPF1-Stabilized Transcripts with NMD Databases, Related to Figure 2

Genes (2331): RXYLT1 SART3 TMEM108 RNF103 KEAP1 ARID5A SLX4IP EFNB2 BRAF FAM110D BTBD8 FAM222A GPRASP2 PLEKHO2 MPPED2 FUT9 TAOK3 ZNF587B MAU2 SLC16A14 ARID1A ARID4B TRIM59 STRN ZNF501 INIP CWC22 PYGO2 HSPA13 ATF2 B3GALT1 ZBTB43 INTS12 MED7 GRPEL2 EPHA7 FOXA3 IER5 SOCS4 TOPBP1 CALCRL ZNF765 ZNF275 CREB1 TRIM62 RASA1 LRP6 TMOD2 GEN1 MSANTD4 ZSWIM3 BACH1 AKAP1 SLC19A2 ARHGEF2 LIN54 ZNF417 FMN1 CDKL5 TRERF1 ZBTB26 NIPA1 RNF168 NCEH1 C19orf44 DENND1B MOSMO APCDD1 RUNX1T1 ZNF490 SENP1 TMEM60 TXLNA NKIRAS1 DTL AREL1 PLEKHG3 MORC2 TUT7 C14orf93 MIEF2 DIP2B BEND3 ZNF672 ST3GAL1 TFB2M POLR3A KLHL25 ZNF16 ZBTB37 TRIM52 ZNF878 ACVR1 UBAP1 TTC28 DIPK1A NPAT SOS1 TEX2 YRDC TMEM223 SNX33 EYA1 CNKSR2 ZNF639 SOCS5 GLIS2 JKAMP ZMYM5 WDFY3 SLC34A2 SWSAP1 TBCEL VPS18 CCDC112 DAB2 SLITRK4 MIER2 PHAX CCNT2 ZNF696 SMAD4 TIAM2 TLK1 USP12 DEPDC7 SHCBP1 ZNF718 ASXL1 MLX ZNF525 GID4 STON1 CDC14A ZIC5 KAT6A HTR2C GPSM2 RPP14 MARK2 TRMO POGK TIMM29 PNRC2 PLPP6 PROSER2 SAC3D1 AR ITPR1 PHF2 KCNB2 ZNF574 VPS54 SFR1 TYW2 ST6GAL1 ZNF729 ZNF398 HEY2 ASAP2 ZNF224 FZD1 C18orf54 CRYBG3 ZNF507 FAM111A ZNF658 ZNF677 NKRF TBCCD1 GJC1 RNF24 SYNJ2BP SLA TIGD5 SPRY1 NUFIP2 MOCS3 ZNF221 RAPH1 LRRTM4 ZNF510 WEE1 ZNF791 RNF217 ASAP1 RAPGEF5 C2orf69 SMIM10L2B RNF111 TCEAL1 BICD1 ATE1 FIGN ZZZ3 TGIF2 FHIP2A GTF3C4 MED31 ARID2 ZNF468 MALT1 SERTAD1 DUSP7 TFAP2C ATXN1 FRS2 USP3 AKAP8 ZNF273 TGFBRAP1 LURAP1 ZNF90 KCTD9 SPIRE1 SPRTN CCSER2 ARMCX5 ONECUT2 ZBTB7B COG2 FAM217B DOP1A ZNF814 CDKN2AIP DBF4 EVI5 CHAMP1 PLAGL2 USF3 CDK12 RAB33A TSC22D2 SPIN2A CASP8AP2 CLK1 ELMO2 ANKRD61 GOSR1 NAIF1 CREB3L2 ZBTB1 ZNF282 STRIP1 CTCF CITED2 TUFT1 FBXW2 BMPR2 TMEM121B SP4 NUTM2A HDX CEP44 ANKRD50 ZNF850 NEU3 NDUFAF5 MLH3 TICRR NOS1AP PPP1R9A MEX3C MPHOSPH8 ZNF557 ZNF860 PSMD5 MAGI3 ILDR1 CDON TRIB2 YOD1 CEBPG LRIG2 RRP8 ZNF436 PIK3R3 SLC26A2 ZNF234 FSD1L ZNF133 PHACTR1 PALS1 ZNF92 NUTM2D POC5 HTR1D RREB1 ARIH1 PI4K2A LATS1 SIRT4 ZNF23 RSBN1 QRICH1 IER3IP1 HDAC4 CEP120 TNFAIP8 ZIK1 KICS2 VTI1A ZNF181 GADD45G SPIN4 CELF1 C1orf116 ZNF648 ZSCAN23 CDC5L TMEM70 MAP3K8 AFF4 ZNF140 TANC1 TUBGCP3 UFSP1 NHSL2 RIPK4 ITSN2 PCED1B TNFSF9 MEF2A C21orf91 ZNF605 RAB39B MAP1S FADD DAZAP2 TERF2IP ZNF764 PRR15 ING3 ZNF701 GARRE1 TCF4 ZNF582 STOX1 ZNF624 RBMS3 FGFR2 ZNF780A HIPK3 LRFN3 RPAP2 REPIN1 FAM120B ARHGEF35 ZNF793 AEN MMACHC TTC5 ARAP2 UBOX5 ZNF354A MAP3K1 MAT2B NFYA LRRC8B IRX2 FAM76B ARK2N TASOR2 NUP214 MYBL1 DSEL EPHB3 KLHL11 ZBTB8A TIGAR ZBTB45 OSBPL11 PGRMC2 HES1 PAF1 LRRC55 IRX5 ZNF263 THAP11 TSTD2 FBXL4 HERPUD1 CRTC3 ERRFI1 ZNF609 MTHFR ZNF3 MARF1 ZNF43 ZNF670 GFOD2 LEMD3 E2F8 CBX2 DDX10 MRFAP1L1 MCPH1 CEP57L1 SORBS1 BTBD3 PRICKLE2 ZFP90 PBX3 COX19 ZNF530 SENP2 ADAMTS4 PRDM15 CDS1 PRRC1 MAD1L1 RPRD1B KIF27 SASH1 YTHDF2 ZNF551 DACT2 FRAT1 KLF13 SYNDIG1 USP43 LCOR TBC1D14 TBC1D30 LNPK LENG9 IL17RA KCNJ12 IKZF2 HUNK ZNF324B FAM124A ZNF865 EEIG2 ZNF544 SRSF12 AP5S1 GCNT1 STARD8 ARMC8 GALNT3 USP37 ZBTB4 MEF2D UST HERPUD2 THNSL1 TSSC4 TAF8 FZD2 ZFP30 ZC3H11A GTPBP10 ATOSB DTX4 FNIP2 CPEB3 CBX4 DDX59 ZNF202 CHRNB2 ZNF711 HOMEZ GAS2L3 MMS22L DET1 LNX2 SNAI3 PCGF1 RASL11B MYOZ3 ALKBH8 TMEM74 ZNF416 ZNF227 FUT1 ZC3H12C ZNF527 LARP4B NUAK1 KDM8 ZBTB33 IPMK GGNBP2 FCHSD2 ZNF681 MRTFB ZC3H3 ZMYM1 GPR161 NAV1 GOLGA2 ZHX1-C8orf76 ISCA2 DNAJA2 ZMYND8 CDK13 PEX14 MTMR3 NAV2 EMSY CCDC71L PPFIA1 FUT8 LRRC8C CRAMP1 ZNF302 TAF4 BRF1 BAMBI BICRAL INO80D ZNF354B TNFRSF1A PLA2G3 IFIT5 PHAF1 USP6 HDHD3 NUP153 KBTBD7 ZUP1 NCOA3 MYD88 RMI1 ZBTB22 RIPK2 GON4L CIRSR ZNF182 CTDSPL2 KIF1B TEX19 ZNFX1 ZNF813 INTS6 ZNF35 UVRAG MRAS RAB11FIP4 ZNF28 TAF5 ZNF24 DHFR2 TTC33 ZNF41 QSER1 TRIB1 BET1L SOCS3 FGF19 ETV3 MAST2 CEP85L INCENP TRUB1 NDST2 RAD54B TP53BP2 CEP192 ZNF644 SMURF2 DLX5 USP46 TNFSF11 ZNF449 MYO9A LIPT1 POLK DGCR8 NOP2 ZNF502 ZNF775 KLF15 RESF1 KIAA0753 NIFK UGCG GAB1 DNAJB12 C2orf42 ARL4A XYLT1 RIOK2 AKIRIN2 GPR180 ASB7 DEDD2 DNAJC14 ADAT1 INO80 KBTBD8 TADA1 NLRP12 FHIP1B SRGAP2 SUSD6 BRIX1 TRIM35 FBXO10 TNRC6C F3 FOXN3 ZNF317 CD58 TIGD6 FKBP15 MIA2 SMAD2 TLCD3A RICTOR PRDM4 ADAT2 ZNF561 STAM OR2A4 BLOC1S4 GAPVD1 ZNF229 EDRF1 ZFP1 ASXL2 TAOK1 XRN1 ZNF862 IP6K2 TBCC MBNL3 ZNF286A ZNF407 LYSMD3 TET2 CEP55 RNF113A ZNF280B FOXN2 ZNF197 SOCS7 AGGF1 EXOC8 SLC22A23 ZNF329 SPATA7 ZNF440 UBASH3B ZNF518B ZNF226 PIM1 NFKBIE AAR2 AMD1 ZNF506 C11orf68 GORASP2 ZHX1 BCAR1 HIVEP1 TTC9 TOR1AIP2 CASP7 ADAT3 MRPL44 CSGALNACT2 PRMT2IP TMEM11 FOXK1 PDZRN3 TIGD7 HAUS3 ANAPC10 LRRTM1 TRPC4 CIPC ZNF621 AKAP10 PIK3R1 TBP PDPK1 ZNF285 SBNO1 ZNF493 PLEKHG1 ZNF519 CAMSAP2 ZFYVE26 RIOX1 PUS3 FOXP1 ZFP69B RABIF KDF1 NET1 PGBD1 KIAA1328 ZBTB18 ZNF345 KCNB1 ZNF780B FOXK2 GPR75 ZNF223 ZNF782 ORAI1 TTPAL WNT5A SRGAP1 C7orf25 LRIG1 ZNF430 TMEM267 KBTBD6 ZNF528 CRKL NIPAL1 POLR1F ERCC6L2 GPHN MBIP TERF2 ZNF749 TOX PHETA2 TYW1 IL21R CHST3 DCP1A FEM1C KLHL8 UBE2O TBC1D9 ZKSCAN8 ZNF420 RANBP6 ZFYVE1 RETREG3 KANSL1L GTPBP4 RBBP5 ABTB3 BRCA2 SEC24B GABPB1 BRCA1 ITPKC C17orf67 SPRED2 ZFTA PIM3 NOAZFP VANGL1 ZNF57 RASGRP1 PAQR4 TBL1XR1 ZNF408 NRDE2 DDX31 SH3RF1 ACVR2A SERTM2 TSHZ3 PROB1 CDK8 TLCD5 RNF6 PHETA1 NCKAP5L LATS2 ZRANB1 FIGNL2 FBXL17 ASB1 SCAF8 ZBED1 PITPNC1 BBS12 KBTBD4 ASB8 MCM10 GNA13 TBK1 FASTKD3 MAP7D3 MTUS1 MOSPD2 TLCD4 BATF2 FBXO11 PURG GEMIN4 RASL12 KIAA0825 CHMP7 ZNF844 ZNF492 TMEM168 ELL CYRIA SP5 DTX3L ZNF284 ZBTB38 SLC4A1AP NUP62 CDC42EP3 ESCO2 NCOA6 SRC GPATCH1 SLC16A9 ZBTB8B TNKS2 GRB7 KIF18B RFXAP CCNJL DENND4A METTL4 ERC2 CEBPA RASA2 WDR33 ERCC6L CNOT12 ZFP64 RELCH LYSMD1 ZNF34 NSRP1 ZNF730 PDIK1L IRGQ TRIM6 RP9 RMND1 JMJD4 UMPS ZNF559 MED12L RABGAP1 TSLIG2 CCDC126 CLDN1 BSN GAB2 ARHGEF26 MTMR12 EIF2AK3 CRIM1 USP47 GOPC EPN3 RHPN2 MAP4K3 UQCC4 AFF1 BLZF1 NUFIP1 HK2 IL17RD ZNF772 KAT6B LMTK2 GPR19 THAP7 ASTE1 ZNF215 INAFM2 ZNF594 STXBP5L TAF1B ZNF485 ZNF180 NCOA5 PROKR2 ZNF888 REST ZNF429 CCDC186 ZNF37A ZNF343 SMCR8 FZD9 ZSCAN31 SLC25A25 ARL14EP ZNF549 ETFBKMT SLC60A2 NAF1 TOPORS ZNF70 RNF25 SIMC1 ZNF583 TBC1D10B XBP1 FOXJ3 RIMS2 ADNP2 RBM7 SMYD4 POLD3 CSRNP1 DCLRE1A CRY2 ARID4A KCMF1 NEIL3 C2CD2 PLCH1 ZXDC MYLIP PPP1R10 TANC2 METRNL NAB2 BTN2A2 FANCF UBE2G1 ZNF841 BAZ1A LPAR1 CEP85 ACTRT3 ZNF608 ARHGAP11A TSPYL5 SYNRG POLR1B HAUS6 WDR47 DUSP5 ZNF585B ZNF473 APBB2 ZNF569 CSNK1G3 ZNF189 INAVA ZDHHC14 TBC1D31 CNST WNT3 CCNL1 SECISBP2L USP16 STIL SEPSECS FAM169A ETV1 RCOR2 TMEM115 FASTKD5 SYT1 AMER1 FHDC1 KIF18A FAAP24 ZNF296 IKZF5 ARHGEF5 UBL3 CDCA2 FBXO42 PPP1R13B FAM220A ZMYND19 HIF1AN ZNF708 ZYG11B LTV1 C4orf46 TNFRSF8 DEPDC5 MIOS APPBP2 ZNF595 DOCK10 PEX12 DNAJC16 ELF2 PABPC5 FBXO5 ASH1L TRAF6 KIF16B JAG1 DBR1 POU2F1 LHX6 HILPDA CLOCK HS3ST3B1 ZNF766 MIER1 TULP4 TMEM170A PSD3 SDHAF1 KBTBD11 RPS6KC1 CLSPN LIFR SMURF1 RNF139 DENND6A LONRF1 VCPIP1 RANBP10 RASSF10 PPARGC1B NFRKB DDX6 HEYL SOWAHD RSBN1L RASSF2 CHD8 CARMIL1 GIGYF2 ZNF546 HSD17B1 ZNF397 PAN3 ZNF12 GMEB1 ATG14 PPP4R2 C8orf58 GORAB GATAD2B ST6GAL2 PDS5A FGD6 ITPRIPL2 ZKSCAN4 LIAT1 TEF C1orf74 C5orf34 GRHL3 KPNA5 ELAC1 RAD18 BICD2 FAM43A ZNF689 B3GALT5 ZNF17 TOB1 ZC3H6 PEX13 FOXL2 TACC2 PLEKHH3 GOLPH3L MTERF2 TMTC2 TRIM21 FERRY3 POGZ DNAJC27 SESN2 LRRC8E UTP15 VRTN SLF1 ZNF250 PIGM GCC1 RGS17 SOX4 WBP4 FAM53B BAZ2B SAMD8 GPATCH3 PLCD4 ZNF292 ZSCAN29 ZNF805 MED13 MICAL3 HS3ST1 ZNF281 BAG3 ZBTB44 NDC80 CHAC2 ERBIN IRF8 CNTRL FAM13A SOX2 KLF12 SETX TMEM132D ESPNL LIMD1 ZNF8 STK4 HRH2 BORCS6 TMEM86A C19orf73 TTF1 ALG11 OXTR TMF1 POLQ DYNC1LI1 AP4E1 FANCE MFAP3L SMG8 QNG1 ZNF543 WDR53 ITGB8 NR5A2 PIGC PANX1 MIER3 SENP5 FZD7 USP36 IPPK ESS2 PPARGC1A ARFGEF2 SPTY2D1 THAP9 ZNF566 C12orf60 APC CDK17 ZNF124 NOL4 TNFRSF11A ERCC6 AAK1 TMEM37 ZBTB11 VENTX ZBTB2 RARA SNIP1 GCLC NFX1 C3orf70 VPS37B USP42 PPP4R3B KDM5A SYNJ1 RASGEF1B ZNF100 CEP128 ZNF597 GPATCH11 PTP4A1 GPBP1L1 KCNK1 ZBTB39 NRROS EPOP FRYL HEXIM1 WDR36 ZNF142 NEDD9 PRPF4 BNIP2 OR2A25 TASOR ZNF260 RAB39A FUT2 HSF2 CILK1 KCTD2 CNIH3 MTF1 E2F6 STAM2 VIRMA ADNP KDM7A ENPP5 NECAP1 SPIN2B RBM27 CWC25 CKAP2L MAP2K4 MTMR4 CALN1 NCOA7 ACBD3 ZNF311 SUOX BRWD1 CCDC88C USP30 NCAPH ZNF254 ATXN7 TRIP11 PDGFA FGD4 ZNF581 DUSP10 CASD1 TOE1 SLC25A44 IRF4 UHMK1 MBD4 CHIC2 ZNF134 TNRC6A MCHR1 ZNF324 IFNGR1 NR1D2 ZNF830 NHLRC2 RUBCN XRCC2 RRN3 DCAF16 POLR1C RAD54L2 SYT4 TMEM138 RMP64 KLHL28 LIN52 YPEL2 MTNAP1 TAF5L FAM111B MIS12 SHANK2 ZBTB40 PUM2 PHF21A SETDB2 LIPT2 RANBP9 C1orf216 ZSCAN20 TLK2 FBXO38 SP3 CDCA7 ITPRIPL1 ZNF724 BLOC1S3 EXOG TSSK6 PARP11 UBTD2 ZNF253 ZNF568 HELB GIT2 FOXO3 NLGN4X ZNF385A DNMBP HS6ST1 ZBTB6 KANSL2 SNRNP35 ZNF615 KMT2A ARRDC4 ITPKB YAE1 CDC7 ZNF629 PEX5L ZNF320 HAUS8 RIOK1 NHSL1 SLC25A30 RAB19 JADE1 CCDC59 ARHGAP12 KLHL18 MAML3 ENC1 GPATCH2 BNC2 PTPDC1 SENP8 ZNF675 KDM4D SUV39H1 HS3ST4 CLP1 ZNF678 SP8 NCOA2 ZNF410 LIN7C ZNF10 KLHL21 GADD45A ETS2 ZSWIM6 ZNF778 PPM1A AFG2A GKAP1 ZC3H10 NOL4L USP13 RO60 RPS6KA3 GEMIN6 KDM2B CHIC1 FBXL7 KLF6 C10orf88 MKLN1 ROCK2 CCDC141 MOB3B KMT2E LIG4 ATXN1L ZNHIT6 THAP6 CREBRF FBXO45 TRAPPC2B PHF23 CACNB2 JMY SNX9 TRIM27 USP27X THAP1 MSL1 JCAD STBD1 AFG2B FAM110A ZNF287 CHD6 SOCS1 NR1D1 CCDC121 SPSB2 RTKN SPAST ZBTB35 NRIP1 NAA25 CDC42EP4 POP1 PNMA8B RBBP6 STXBP5 ZNF614 RFX7 ANKRD16 STK38 RBM12B ZNF233 ALG10 GAREM1 LENG1 FBXL14 DUSP6 GPR37 ZNF665 RNF146 RBM26 CSTF1 VCPKMT PIP5K1B ZNF562 ZNF879 ZNF461 MUL1 BEND4 MAFF GRAMD1B KCNA3 ARHGAP25 TIPARP PNMA3 ZNF726 ABCA1 BCL7A R3HCC1L NAA30 HOMER1 PRDM14 CLK4 ZBTB34 KIAA1958 CYB561D1 ZSCAN26 ZNF235 PNRC1 HJURP SUZ12 BBS10 RLIM RAB33B RNF19B FBXO30 EEIG1 RDH14 CCDC138 CEP295 ETV6 DCUN1D3 KATNAL1 LZTS1 C1orf226 CDC37L1 MYB MBOAT2 HMGXB4 DIPK2A MAFK ZNF211 BANP SP1 PDZD2 MN1 ZBTB9 TET1 B3GALT6 MTPAP CENPC USP6NL CAMLG ING2 USP25 WDR37 SCAI NHLH2 MPHOSPH10 RAB32 SATB2 PHF3 MISO1 CNKSR3 RPRD2 ZNF699 ZNF554 MDM2 MLYCD ZNF470 UBE2W ERCC4 ZCCHC8 FBXO28 GLCCI1 SAYSD1 EIF4ENIF1 DDHD1 PCDH20 SPATA13 NIPBL ZNF439 GSK3B KCNH8 FIP1L1 ARHGEF7 WWTR1 TMEM161B TTN GJA4 ZNF84 C8orf76 ZNF486 YDJC PRMT9 KIF23 PMEPA1 SSX2IP DCAF10 NR2C2 FOSL2 RRP1B PPP1R12A CHD1 PPP1R3C RGMB ZKSCAN5 SPATA2L PLEKHA5 COA7 DCUN1D1 SBNO2 GNPDA2 MEGF9 LRAT CCNJ MTERF1 CEP350 USPL1 KLHL24 E2F7 POLH PURB BHLHE40 LDLR FANCM MCAT TNFRSF10D MAP3K2 KLHL9 SLC5A10 MICU3 TAF3 ELAVL2 SASS6 PRKCQ SERTAD2 MFSD6 DDIT4L NPY1R SNX27 REL ATAD5 PHLPP1 CHAC1 ZNF445 FLCN CEP97 TENT4A PXDC1 FBXW11 MOB1B TMEM131L RTL10 B4GALT6 CNOT2 AMMECR1L TEC RAP2B PPP1R15B DUSP2 ZNF552 PARD6B RTKN2 AFTPH TMCC1 PLK4 BRINP1 ATP7A SPOPL ZFAND5 SLC2A4 FAM171B ZSCAN22 PRR3 BORCS5 ZNF101 STRN3 NXT1 CEP152 PPP1R3B B3GNT5 FNDC3A SFMBT1 BRD1 RORB ATG101 GTF2IRD1 PIK3CB PRR14L ZNF419 MOAP1 BRPF3 SIRT1 BCDIN3D PTPN4 PRICKLE1 SGO1 RABGEF1 NFKBIA SPOP SLC16A13 EED ZNF484 PHF20 PLAG1 ADGRL3 PCDH18 EDEM3 KCNN2 RNF2 PWWP2A ABL2 ZNF808 FIZ1 ZNF382 FOXO1 CDT1 ZNF277 DIXDC1 URB2 CSPP1 IGHMBP2 KBTBD2 CDR2 PPM1D GINS3 NRBF2 MAGEE1 AKAP11 BAG4 ZNF623 WDR5B CASP2 ACVR2B NBEA TCF20 REV3L PHC3 ZNF316 ANKRD17 PRIMA1 GRHL2 NAT1 MLLT10 RUMY3 ZNF668 SMIM13 GTF2A1 MED6 THAP2 LRCH3 HDIP1 IQSEC1 ZNF709 ABHD17B CPEB4 CDYL GSPT2 PIAS1 ZNF75A USP2 RC3H1 MAP10 TMEM39A ZBTB21 IRF1 SLC24A2 TMEM185B RNF34 OSBP SCAF4 QRSL1 CENPB PAPOLG BOLA1 ZNF763 BTG2 ZNF112 KIF2A CSRNP3 ZFY GTF2E1 MGA PHYHIPL INTS2 ZNF700 TGS1 MIDN KIF13A MYCL BCL9L POLR1G SURF6 SPEN EXOSC9 KANK1 PARP8 GSE1 METTL16 BMPR1A IFNLR1 ARID1B TMEM263 OPHN1 FOXO6 ZNF620 MRPL46 MFAP3 C15orf62 CCDC66 CHD2 SEMA6D SIX4 ZNF350 TCEANC PRDM10 ZNF790 DNAJB9 STK17A RND3 CMTR2 RPP38 KIAA1217 CNOT6 NF1 SIPA1L3 ARMC5 ZNF548 FAM20C BTBD7 FBXL3 MTRFR PHF20L1 THBS1 ZNF784 RFX3 COG3 IKZF4 PPP1R15A SLC35D1 ZFP91 RHOH HEATR6 ZBTB41 HFM1 NSUN6 LRCH1 SLAIN2 KLF7 IRAK3 SAMD12 DDIAS GBX2 SRFBP1 SLC35E4 NF2 PABIR1 PLK3 KIF21B HEXIM2 RASAL2 DSTYK GATAD1 KCNJ11 YARS2 EPM2AIP1 OTX2 PIGA ZNF30 PIP4K2A FUT4 RAB40C FAM117A HAS3 MACO1 SLC71A1 SLITRK3 ZNF236 CCNT1 ZFP62 PIKFYVE STIM2 BTAF1 DNAAF2 DYRK3 AMIGO2 SNX16 OXR1 SALL3 ZNF354C SRPK2 TRIM11 PPP1R26 MARVELD2 DGKE ZBED6 CNEP1R1 N4BP1 ZNF625 ZNF660 PTGR3 STAMBPL1 LYPD6 NEFH TNRC6B HROB PIBF1 N4BP2L2 RAPGEF6 PTEN ZFP69 ZNF488 ZNF318 ADAMTS1 CDKAL1 ZIC2 FBXW7 SKIL MTX3 SEMA4C AHR GDPD1 CBLL1 ZNF529 ANKRD49 GABRQ IREB2 ESRRG TRIM2 LUZP1 PPP3CC ATXN7L2 CNOT6L ZNF567 ESRRA DDX20 GLI2 ZNF618 ZSCAN12 SAP130 KDM1B ZNF225 CHD9 KCNMB3 ELF1 SYDE2 PKN2 LHFPL2 RHOG BLM ADCYAP1R1 ZNF362 ETAA1 PEX11A TOR4A ESF1 TADA2B ZNF649 GMEB2 GZF1 ATL2 ATP8B1 CCDC32 MRTFA ID3 ARL4D KANSL1 INSIG2 NUP58 KCND2 OTULIN CXXC4 TUT1 RSF1 RAB23 PPP1R18 TET3 KLHDC10 SNTB2 CSF1 RAB22A ZNF256 DGKK EGR1 SACK1B CEBPB MARK1 DCP1B FZD3 DCAF6 KLF3 ZNF85 UBIAD1 ZNF746 DENND4C NSUN3 P2RY1 ADGRL2 ZNF148 MB21D2 ALKBH5 CCDC93 ZNF576 FRAT2 ATAD2B PEAK1 ANO5 EGR2 SHISA3 ZNF462 ZNF747 CSTF2T ATAD2 MTSS1 SEMA3A CFL2 ZSCAN9 PPP1R3D LCLAT1 ZNF684 MBNL1 POLE3 ZNF671 ZNF852 ZNF500 FLRT3 ZNF587 FBXO16 CXorf38 OGFR GNE ZNF827 ZNF446 S1PR2 ZNF680 KIAA1586 GPATCH2L WIPF2 JMJD6 PTCH1 COG8 SDE2 RNF214 SOX13 ELP3 ITCH ZNF571 NR3C1 SESN3 DUSP1 TAPT1 WDR89 ASPHD2 PKNOX1 GCNT2 BORA AVL9 PROKR1 NELFA ZNF853 WDR43 ABHD6 TOGARAM1 B3GNT8 THAP3 AXIN1 SNAPC1 CCDC174 ZNF611 GDF15 C5orf24 TOMM70 HPS6 SETD2 PDE12 ADPRM PLEKHM1 WAPL PDE4D HPDL EPC1 KLHL15 SLC30A7 COIL LIN9 GPR63 KCNE3 PURA UTP25 KCNC4 SOX8 RXRB FGF18 BCL10 ADRB2 TIFA USP38 SLF2 CSNK1G1 SIAH1 EAF1 UTP23 ZNRF3 MBLAC2 ARL13B UBR3 DLG3 AKAP13 SBSPON ZNF483 EPHA4 SLC25A53 ARHGEF10L UTP14C CCP110 EPHA2 KCNG3 MGAT2 UBN2 ALG2 JADE3 IFNAR1 MLLT3 ZNF619 DIDO1 BCL9 UBE3A PELI2 CXCL3 PGAP4 GAN HS3ST5 PABPC4L EP300 E2F3 TP53INP1 PNPLA8 ZFP82 DYRK1A ZNF777 BRD2 IRF2 SYNPO2 RAB11FIP2 MCL1 PBK ZNF521 TECPR2 FOXJ1 OSGIN2 GRHL1 CCDC110 MED1 PLEKHA2 FNDC3B PRRG4 ZNF239 RBM33 RBL1 IFT54 PDCL DUSP16 DNAJC28 PCMTD1 FNIP1 PDP2 DYRK2 EIF1AD CCDC177 ZBED4 PHLPP2 ACTR8 MNT TTBK2 RSPRY1 USP51 CCDC77 SLC30A1 GRAMD2B TUBD1 FAM193A CCDC15 RORA RNASEL PRKD2 FBXO33 PPP2R3A PRDM11 MOB3C NUP98 UTP3 PRAG1 MGAT3 CTDP1 ZNF823 RBM22 TRIM33 JAKMIP2 TDRD3 OVOL1 CACUL1 ZNF214 LRFN2 EPB41L4B TRAPPC10 FAM168A PPTC7 ARHGEF11 TMEM169 ANKRD34B SLC38A2 SFMBT2 C6orf47 SRGAP2B UHRF1 CEBPD ZNF45 CPTP SGTB MTHFSD THAP10 ZDBF2 PIK3R4 SLC16A12 OTUB2 SNAI2 DCUN1D4 HELQ MAK16 MTERF3 ZNF652 CTTNBP2 ZNF845 CHSY3 ZMYM6 RGS7BP FBXO8 KDM5B LPAR3 CAMSAP1 KMT2C SETDB1 ZFHX3 KIAA1549 ENTPD7 METTL14 WDCP ATF7IP SLITRK5 RNF19A TRMT10C RUMY2 TENM2 ZNF565 AEBP2 ZC2HC1C OBI1 NFXL1 HS2ST1 DDIT3 CCDC87 UNC5D ITPRID2 EDC3 OPA3 NFATC3 ZNF136 MARVELD3 LGR4 MAPK7 SH2D3C SIN3A CCDC12 SUFU VMA12 ZNF157 VAV3 NAPEPLD NIF3L1 WDR20 CCDC160 ARL5B ZNF91 TENT4B MBD5 ZNF432 RAPGEF2 RIGI MACIR ARMC7 CUX2 USP1 NSD3 TEFM JRK TRIM24 NFKBIL1 LYRM2 PPM1H MTF2 CEP68 SNPH DDIT4 TMEM140 ERVMER34-1 PDS5B KLHDC7A THAP5 ZNF283 ALX1 NOA1 ASB6 ZNF776 TRMT5 AASDH ZKSCAN1 ZNF628 ZFC3H1 ZNF622 JAZF1 NPY5R ETV5 ZNF891 MYNN ZNF232 PPP1R8 GTF2B AHCTF1 METTL8 PAFAH1B1 ZFX FYCO1 SPRED1 TSC1 ZBTB24 BTG1 SLC25A12 PLCL2 DLC1 ZNF81 ZNF71 PDZD8 ATOSA SHOC2 ZIC3 ZNF426 ARC PPP1R37 ZNF451 RBM47 MASTL DAGLA ZNF98 HYLS1 HYCC2 PTRH2 ZNF212 ARHGEF3 TFIP11 CEP76 ICOSLG ZSWIM1 SCYL3 WNK3 REV1 ZFP14 ATP6V1B2 KIF11 EEPD1 ERI1 PTCHD1 ZNF829 NXPH2 ADIPOR2 TRIM32 ZNF143 MIMS1 PHACTR4 RBAK GNAI1 CDC27 SACK1D KLF11 ZNF155 ZNF518A MED21 PNMA1 ZNF654 KIAA0232 ZNF415 ZNF627 JMJD1C PTGFRN SLC10A7 IRF2BP1 RAB36 ZBTB3 TPRN DLX6 IBA57 JRKL BAG5 TLR4 FAM117B ZNF710 SLC25A32 OXSM ZNF433 ZNF141 SLC45A1 PIK3CA LEO1 YTHDF3 PRKAA1 CCNG2 GASK1A FAHD1 RNF40 SMAD3 ANKRD13C ZNF18 RASD2 COX10 JAGN1 TMEM229A SPRYD3 EVA1C L3MBTL3 ZNF737 PRRG1 SOX7 QTRT2 RNF122 CDCA4 SCAPER BCL6B
Column: mmc4.xlsx-Sheet1-Gene
Caption: of UPF1, all of which are therefore strong candidates to be direct NMD targets (**Table S3**)  Table S3. RNA-Seq Analysis: Half-Life Analysis of Transcripts in siUPF1-Treated Cells, Related to Figure 2

Paper: PMC4912386 (part 1 of 3)
